Paper: PMC5046043
Gene lists read by software from the paper's tables and supplementary files (Rummagene). Names were converted to human gene symbols, whatever the organism studied; row order is not kept.

Column: MI2016-4567343.nxml--Unnamed_0
Caption: (Life Technologies, USA). The primer pair sequences for the analyzed genes are specified in **Table 1**  Sequences of primers used for Real-Time PCR analysisB1RB2RD2REF-2IL-1βIL-6iNOSTNF-α
Genes (6): BDKRB1, BDKRB2, DRD2, EEF2, IL1B, IL6
